Paper: PMC8088887
Source: Rummagene, which extracts columns of genes from supplementary tables. Genes are given as human symbols even where the study used another organism, and not in the table's order.

Column: IJU5-4-176-s002.docx-0-ABL1
Caption: addition, we performed targeted NGS of the prostate specimen obtained by channel TURP (Appendix **S1**)  Table S1. 160 genes examined in the PleSSision‐Rapid test  Click here for additional data file
Genes (19): IDH2 BRCA1 FLT3 ERBB3 NFKBIA PDGFRA FANCE CD79A SETD2 MAP3K1 SRC CIC MSH6 TSC2 DDR2 ARID2 GPC3 KDR PTCH1

Column: IJU5-4-176-s002.docx-0-AKT1
Caption: addition, we performed targeted NGS of the prostate specimen obtained by channel TURP (Appendix **S1**)  Table S1. 160 genes examined in the PleSSision‐Rapid test  Click here for additional data file
Genes (19): TSHR CREBBP STK11 FAS DICER1 NOTCH1 BRCA2 ERBB4 FUBP1 IKZF1 PTEN CD79B PHF6 ASXL1 GRIN2A MAP4K3 SF3B1 KIT MTOR

Column: IJU5-4-176-s002.docx-0-AKT2
Caption: addition, we performed targeted NGS of the prostate specimen obtained by channel TURP (Appendix **S1**)  Table S1. 160 genes examined in the PleSSision‐Rapid test  Click here for additional data file
Genes (19): NOTCH2 CRLF2 CDC73 GATA1 SLC7A8 H3-3A ERCC5 MDM2 BRIP1 PIK3CA IL6ST PTPN11 DNMT3A ATM SUFU MUTYH U2AF1 KLF6 FBXO11

Column: IJU5-4-176-s002.docx-0-ALK
Caption: addition, we performed targeted NGS of the prostate specimen obtained by channel TURP (Appendix **S1**)  Table S1. 160 genes examined in the PleSSision‐Rapid test  Click here for additional data file
Genes (19): ATRX PIK3R1 ECT2L TERT FBXW7 SMAD4 IL7R KMT2D NPM1 ESR1 GATA2 RAC1 BTK CSF1R MED12 MYC VHL CDH1 H3C2

Column: IJU5-4-176-s002.docx-0-AMER1
Caption: addition, we performed targeted NGS of the prostate specimen obtained by channel TURP (Appendix **S1**)  Table S1. 160 genes examined in the PleSSision‐Rapid test  Click here for additional data file
Genes (19): FGFR2 BAP1 SMARCA4 JAK1 KRAS GATA3 BUB1B WT1 CDK12 RB1 CTNNB1 MYD88 PMS2 EGFR EZH2 TNFAIP3 NRAS HNF1A MEN1

Column: IJU5-4-176-s002.docx-0-APC
Caption: addition, we performed targeted NGS of the prostate specimen obtained by channel TURP (Appendix **S1**)  Table S1. 160 genes examined in the PleSSision‐Rapid test  Click here for additional data file
Genes (19): TNFRSF14 CDK4 CARD11 HRAS MET NF1 SMARCB1 PPP2R1A CYLD PALB2 GNA11 MAP2K1 EP300 JAK2 BCL6 TENT5C XPC RET FGFR3

Column: IJU5-4-176-s002.docx-0-AR
Caption: addition, we performed targeted NGS of the prostate specimen obtained by channel TURP (Appendix **S1**)  Table S1. 160 genes examined in the PleSSision‐Rapid test  Click here for additional data file
Genes (19): BCOR CBL CDKN2A PAX5 FH HSPH1 FANCA MAP2K2 MLH1 PRDM1 GNAQ DAXX NF2 ZNF2 EPCAM SMO ROS1 TP53 JAK3

Column: IJU5-4-176-s002.docx-0-ARID1A
Caption: addition, we performed targeted NGS of the prostate specimen obtained by channel TURP (Appendix **S1**)  Table S1. 160 genes examined in the PleSSision‐Rapid test  Click here for additional data file
Genes (19): KDM6A TSC1 MAP2K4 PBRM1 SPOP BRAF CHEK2 MSH2 DDB2 GNAS ERBB2 NFE2L2 FLCN IDH1 ZRSR2 FANCD2 CBLB PRKAR1A SDHB
